Paper: PMC5743780
Gene lists read by software from the paper's tables and supplementary files (Rummagene). Names were converted to human gene symbols, whatever the organism studied; row order is not kept.

Column: v1.xml-Table_3-Gene
Genes (9): SLC17A2 ANXA9 APOC2 LIPG PCSK7 ABCA1 DOCK6 AKR1C4 CAD
